Gene lists read by software from the paper's tables and supplementary files (Rummagene). Names were converted to human gene symbols, whatever the organism studied; row order is not kept.

Genes (7): CD36 FAS LDLR PPARA PPARG SCD SREBF1
Column: antioxidants-14-01449.nxml-Table_1-Gene_Symbol

Paper: PMC12729638
